Paper: PMC10925599
Source: Rummagene, which extracts columns of genes from supplementary tables. Genes are given as human symbols even where the study used another organism, and not in the table's order.

Column: 41598_2024_Article_55239.nxml-Table_1-Drug_name
Genes (14): ABCA1 ABCB1 CYP2C9 CYP3A5 HMGCR KCNJ11 PPARA PPARG PPARGC1A RETN SLC22A2 SLC47A1 SLC47A2 SLCO1B1
